Paper: PMC8548136
Gene lists read by software from the paper's tables and supplementary files (Rummagene). Names were converted to human gene symbols, whatever the organism studied; row order is not kept.

Column: 9013280.f1.docx-0-Target_gene
Caption: The data used to support the findings of this study are included within the article. Fig. S1: effect of dietary Zn on egg weight, laying rate, egg production, feed intake, and feed/egg ratio. Supplemental Table 1: nucleotide sequences of specific primers for RT-qPCR. Supplemental Table 2: summary of the antibodies used for western blotting  Click here for additional data file
Genes (5): CAT, BCL2, BAK1, MT-CO2, GAPDH
